Paper: PMC10189881
Source: Rummagene, which extracts columns of genes from supplementary tables. Genes are given as human symbols even where the study used another organism, and not in the table's order.

Column: Table_1.docx-0-id
Caption: ENO3, TERT, PTPN6, CARS1和WIPI2 had HR>1.9, all of which were associated with poor prognosis (**Table S1**)  One-way COX regression analysis of ferroptosis-associated genes  Click here for additional data file
Genes (39): PPP1R13L PARP10 BRD3 DUOX1 ADIPOQ ULK1 PARP15 CISD2 FABP4 CDKN2A PTPN6 TIMP1 WWTR1 ENO3 MAPK9 NOX4 PDSS2 BRDT WIPI2 FNDC5 ATG13 NOS2 MYB COX4I2 PANX2 CARS1 WIPI1 PHF21A TERT GSTM1 FZD7 SLC39A14 MPC1 CDH1 ADAMTS13 IFNA1 TRIB2 EGFR ALOX12
